Gene lists read by software from the paper's tables and supplementary files (Rummagene). Names were converted to human gene symbols, whatever the organism studied; row order is not kept.

Genes (9): FASN, VEGFA, SLC2A4, CD68, TLR4, LPL, FABP4, LIPE, GAPDH
Column: PHY2-8-e14359.nxml--Gene
Caption: a calibrator for each plate. Standard curves were made using serial dilutions of cDNA (**1**)  Primer sequences used in q‐PCRFASNFABP4GLUT4HSLLPLPPAR‐γC/EBP‐βVEGFAGAPDHTNF‐αIL−6MCP−1CD68TLR4

Paper: PMC7002533
